Paper: PMC4146575
Source: Rummagene, which extracts columns of genes from supplementary tables. Genes are given as human symbols even where the study used another organism, and not in the table's order.

Column: pone.0106008.s005.doc-0-Unnamed_0
Caption: lines reported in the original publication as well as additional markers is summarized in **Table S2**  Phenotypic analysis of MEC1 and MEC2. (DOC)  Click here for additional data file
Genes (14): FAS, CXCR4, CCR7, CD19, CD5, MME, FCER2, CD27, CCR10, CD38, MS4A1, TNFRSF8, CR2, CXCR5
